Paper: PMC12210755
Gene lists read by software from the paper's tables and supplementary files (Rummagene). Names were converted to human gene symbols, whatever the organism studied; row order is not kept.

Column: 12915_2025_2303_MOESM1_ESM.docx-3-Gene; 12915_2025_2303_MOESM1_ESM.docx-4-Primary_antibodies
Genes (7): SLC7A11, KLF13, GAPDH, MAPK8, GPX4, STAT3, ACSL4
